Gene lists read by software from the paper's tables and supplementary files (Rummagene). Names were converted to human gene symbols, whatever the organism studied; row order is not kept.

Genes (2179): PRDX1, STK4, WNT11, RNF180, EIF3K, FGF23, DCST1, HPRT1, ACTR8, TYRO3, MAP3K2, JADE3, CPT1B, DGKG, RGL3, TRIM49B, KCTD5, NR4A1, USP17L3, ZBTB34, FBXO42, IL20, ORC4, CD82, ASB14, DDI2, FBXO3, BAZ1A, KCND1, MORC3, SPSB2, MAS1, BAZ2A, SQSTM1, PMS2, WWP2, CILK1, UBE2N, RAD18, PIM1, PHB1, IGBP1, TRAF7, PLAGL1, HSP90AA1, ANAPC7, LGALS4, SOCS5, GRB7, DHFR, PTPRCAP, PPP3CB, RIPK1, HAT1, NEK6, USP7, CASK, BTRC, GOPC, CCNC, RNF40, UXT, UBXN8, CTDSP2, PPP2R2B, TRIM54, SBK2, PFKM, ING1, FBXO24, PSKH2, PTPN22, RNF186, RFC3, ABCB9, FGF6, NSFL1C, KDM5B, CDK14, FBXO40, HMGA1, MMP7, KSR1, POLR2B, NR3C1, NOL3, TRIM46, KDM2B, ATR, ZBTB3, STK36, CAST, PEX10, PIK3CB, CXCL1, TAF10, NOTCH3, USP31, PDGFRA, OXTR, IFITM10, STK32A, ORC3, RNF157, PRKCA, ZBTB17, CBLC, CCND1, JAK2, SKP2, WNK1, KBTBD3, PKN3, TRIM15, RUVBL1, PHF8, TPTE2, UBXN4, KDR, DIDO1, RIPK4, RNF146, UBE2E1, HACE1, RNF26, ANKIB1, RAN, NFX1, RPS6KA3, HIF1A, CASKIN1, ATXN3, HIPK2, USP33, ROR2, SCGB2A2, PTPN20, EIF3D, ZBTB14, TRIM5, EPHA1, TPM4, FLT3, PTPA, MPP2, LMTK3, KDM2A, COL1A1, FGF11, RNF133, TAF1, DRC4, DUSP3, DAPK3, RAB40B, UBAP2, EPHA4, GRB2, TFG, HUNK, DDR2, RPL10A, ACE, SHPRH, FBXL8, CDH8, KLHL20, MAP2K1, HIPK1, UCHL1, RAB26, FBXL6, EPHB4, CDKN1C, INPP5A, PPP1R3A, PSPH, NRK, TGFBR1, TFR2, RPL38, TRIM56, RNF19B, ERCC3, TWF2, LCN2, TNIK, UHRF2, KLHL6, ADCK1, CPNE3, SPEG, RPS6KA1, RNF126, FGF1, HRG, USP20, MYNN, TRIM55, ARAF, KMT2C, FHIT, RNF39, PI4K2B, ARL4C, GJB2, FKBP4, PRDX3, TJP1, SLC39A6, PSMB8, ATG7, KALRN, PRKG1, SHKBP1, RNF43, CCNH, KRT18, UBE2O, PPP1R10, ZFAND4, IL11, MYLK2, RIOK2, TSSK6, OSGEPL1, CDC25C, TAAR5, GRK1, EEF2K, PPP1R3D, PPM1B, PAN2, TAOK3, SSPN, BIRC2, KLK12, ASB5, MAP4K1, UBE2I, PASK, CYLD, KCND3, MRPL49, TRIM25, USP15, CUL4B, CHD4, FBXL3, USP3, PPM1G, MAP3K12, BIRC3, PTPN2, PPP2CB, PTPRN2, KLHL41, PTK7, RNF183, KCTD1, ATF4, RNF128, HP, NSD2, ANAPC4, RARG, RAP2A, SH3RF1, FZD9, BYSL, PXK, MAP3K11, KRT13, TRIM13, TRIM17, TNK1, DCLK2, RHOBTB2, CDKL4, BTF3, IGFBP6, KBTBD11, RNF122, DPYD, TRIM36, SPHK1, CSN2, UBD, GAN, PTP4A2, UBAC2, S1PR1, TBK1, EPN2, S1PR3, NR3C2, PRKAA2, KMT2D, TRIM8, NEK2, KASH5, INS, RNF167, ROCK2, MAST3, CDC14B, VPS9D1, UBXN2A, SCYL3, RAG1, RNF11, PZP, SPOP, USP38, PTPN3, MERTK, SERPINI2, LIF, IL10RA, SENP7, PPEF1, USP13, CDK5, KCTD13, DCK, PAK3, PRKACA, CCNB1, BRD2, PAPSS1, UBL7, NUMB, RNF138, ENG, STK33, FIGN, PRKCG, RFC4, NR6A1, VHL, TEX14, BAZ2B, BRD1, EIF3J, CDC42BPG, PIK3C2A, TRIM49C, KCNRG, TRIM4, PAK5, TSSK2, ABCG2, ULK1, ZBTB47, MUC1, SHBG, PPP1R14C, TRIM2, USP9X, UBE2B, CCNE2, UBE2Z, CASP2, DDX11, EPHB2, IL3, HERC6, TNNI3K, TRPM7, HDAC1, KLK10, CDKN2A, UBE2J1, FGF5, CUL9, RIOK3, CDH16, GUCY2F, LIMK1, UBA7, MAP3K14, PTPRR, ABCB4, FBXL4, TULP4, UBE3B, PPM1E, FES, GMCL2, USP49, TRIM45, PRKACB, PARP10, MAP3K13, BRDT, EIF4E, KLHL14, NCOA4, STK39, FBXW9, ANXA1, TRAF5, AGK, ZFYVE19, CBL, ALPK3, ASB3, STK17B, SRPK1, CARTPT, SMARCA2, MED23, PPTC7, CHEK1, BCKDK, GPNMB, UBA6, APAF1, CSF1, ARPC1A, BIRC5, CEACAM8, SPOPL, UBR5, RAB35, UBE3C, FBXO15, ITGA3, PDK1, HK1, USP10, CKMT2, PDCD1, JAK1, RHO, ACVR2A, AP1S2, FBXO32, ULK4, UBLCP1, VRK2, BCAR3, APP, DUSP22, EWSR1, RAC1, FZD1, LNX1, RAP1GAP, FGF3, PTPDC1, LGALS9, BACH2, PI4KB, HECTD2, RNF113A, PKN2, RAD51B, DNAJB2, NME8, ZBTB2, PRPF8, GRB14, COL11A1, USP11, PHKG2, RNF32, ABCC1, BRD4, TYMP, CTSO, BUB1B, TNFRSF1B, BRAP, CDH1, TXN2, UBOX5, PRKD1, PPP2R2C, MGRN1, COL4A4, LONP2, CDKN1A, KLHL3, FGFR2, ZBTB11, TNRC6C, NME7, RAB31, EPHB3, UBE2M, USP1, SIK2, GADD45B, CX3CL1, CDH3, HMGB1, FBXO27, ORM2, DMPK, TRIM3, CTDSP1, USP16, SIK1, KCNS1, MAST4, MLKL, IGF1, CHST8, UBE2G1, KEAP1, FYN, PPP1R13B, NME1, TRAF3, COL9A3, CTSC, HGS, GSN, NR1H3, AURKB, SOCS4, WNK2, TRIP12, DDB2, UBA3, PFN1, EFNA5, FN1, NUDT3, BIRC6, RPS6KB2, USP37, CCIN, COPS8, DCTD, PEX12, AK3, DYRK3, CHFR, MMP19, CDC26, RPL19, NACC1, FAF1, HCK, IL1A, ACP3, TEX28, EPHA6, RSPRY1, MAP3K4, ZNRF2, UBA5, USP53, ORC6, PPP1R3C, WSB1, CXCL5, CDK16, ATG5, PTN, COPS5, CDKL2, KLHL42, MAK, EIF3E, AMHR2, TRPM6, DDB1, FGG, FBXL13, FBXO46, ALPK1, GPR34, VEGFC, DCN, RNF44, IGF2R, RNF112, DDR1, CHKA, PTPN1, KCTD11, RASA1, BMI1, GPN2, DLL1, KLHL38, NTPCR, VDR, PIP5K1A, GRK6, RAF1, RNF38, TRIM6, FBXO5, NUB1, NUDT4, RNF34, CCL27, GPN1, CPA2, RAD23A, NDUFC2-KCTD14, PHACTR1, VPS11, KCNA10, MAST2, CYP19A1, KHK, CTSE, TEC, ABL2, USP6, COL1A2, PTPN11, AMFR, AREG, RNF141, TRIM41, HSPD1, ZC3H12D, TOPORS, BMPR1B, ARIH2, ADK, PPP1CB, EPN3, MAP3K10, AK5, KLHL5, MTF2, EPHB6, UNK, HERC1, CSF1R, RBCK1, PDZRN3, ISG15, BMP15, TDRD3, PINK1, UBE2U, UFM1, MLH1, FBXO38, PTPN13, PIP4K2B, PRKX, IRS4, FADD, MOK, PPP1CC, PTPRU, BAK1, RSF1, TAB3, SLC25A20, NACC2, PAPSS2, KAT2B, RNF103, BPTF, NDUFA6, PEA15, UHRF1, USP2, UCHL3, PALS1, MMP14, CAMK1G, INPP4B, MAPK14, GRB10, IBSP, TRIM67, PTPRN, RHOA, IBTK, CDKL5, PTPRK, PTMS, PRKCB, TAP1, TESK1, CIT, NOG, CCN1, USP28, EIF3G, TRIM23, TLK2, ZSWIM7, CDK6, CLK1, EGFR, ASB18, SDC4, ALDH18A1, ATXN1L, ENO1, TRAIP, KRIT1, ABCB11, MAPK11, CHEK2, PDCD10, RPS6KA4, PTP4A3, USP8, TRAF2, PHF7, SOCS3, EPOR, TRIM52, FASTK, AK9, HECW1, NDUFA10, ZBTB18, UBE2R2, BTBD9, MINPP1, PNMA3, GPER1, BCL10, PDPK1, RYK, DLG2, FAP, TTBK2, MAP2K4, NEK3, BMP2K, UBQLNL, COPS2, LYZ, USP9Y, PPP2R5C, SIK3, MMP13, RHOBTB3, MIB1, KAT6A, TPTE, IL7, COP1, WNT2, RAD51, SYNJ2, HAND2, PDGFB, FRK, GK, KCTD3, CSNK2A1, SBK3, TRAP1, FBXL19, KCNV1, PYGM, ANKK1, HACD1, PDK4, ALK, EIF2AK4, MKNK1, COL5A1, MAP3K20, KCNA3, CISH, NR4A2, GABARAPL1, OXCT1, CTSL, MARK4, BRD3, TNFAIP2, TRIM26, USP39, PHF1, PRAG1, COL12A1, RNF139, MYO3A, DTX4, RIPK3, STK38L, NUAK1, PPARG, GSK3B, GARRE1, CCND3, COPS3, STK11, CLDN4, ANKRD13A, IL19, SGK2, MCM3, MST1R, TNFSF10, ZBTB32, TCF20, RSKR, SERPINE1, HIGD2B, CDIP1, MAGI3, FBL, BCL2L2, AURKA, PAK4, EIF3C, MAP3K1, DCC, PRL, ZBTB5, ACTR2, TJP2, COX5A, ACVRL1, UBXN7, SMURF1, STK38, VPS41, GAK, MTMR3, MAP3K8, TAOK1, CLDN1, PLPP3, SP140, STK35, FGF10, WWP1, ZBTB41, MAP2K5, SIRPG, SH3RF2, NTSR1, SLN, HDAC2, CYP27A1, TRIM48, NUCKS1, CDC45, PKMYT1, ASB10, PRKD2, CLK4, TWF1, RNGTT, PPP1R15B, EIF2AK1, FBXO25, BCAR1, UBL5, NCOA1, LMO7, PCGF6, CCNB2, SUMO1, CAMK2D, ASB9, AKT1, PTGFR, CPNE7, LATS2, GRP, FBXW7, PTPRB, BCL6, SYTL4, PPM1L, FGF7, RARS1, MYSM1, KLHL26, SOCS7, IGF1R, CMSS1, USP51, PPP1R16A, CYCS, NR2C2, KLHL11, GALK2, LATS1, SNRK, INPP4A, DLG4, APPBP2, CSK, SPHK2, COPS4, ZBTB24, KLHL40, STKLD1, PFKFB3, INPP1, PSMD8, KLHL28, CDK12, MIX23, RAB8A, STC2, KLHL18, SSTR2, KLHL15, PTCHD4, XPO1, USP25, TEK, PKLR, CUL7, MASTL, TSG101, RNF125, CDH7, MCM7, LMTK2, ZBTB4, IL10, PAK1, HGD, DLG1, PTPRA, BECN1, SOCS2, NEFL, MAPKAPK3, PTPN6, ALB, WNT9A, HECTD4, LIMK2, MPP3, LTK, USP22, GTF2E2, PPP1R1C, RPS6KL1, TXK, CSNK2A2, MAP2K2, COQ8A, DLG3, PSMD2, HERC3, TACSTD2, MAP4K2, CSNK1A1L, ERN2, OSM, ZSWIM2, CCL20, RNF6, ZBTB8A, TRIB1, PBK, PHACTR4, BRPF1, GZF1, DZIP3, ILK, GNE, BTK, PRKCZ, MED20, TRRAP, VEGFA, DSTYK, LPAR1, FAS, NR4A3, GCK, KLHL23, NME5, PPM1H, STK25, FBXO7, COL8A1, USP6NL, MAPK8, NR2F6, RNF169, KMT2E, DYRK2, NR1I3, ZMYND11, PRKAA1, CDC23, SFRP5, CDKL1, IKBKE, MUL1, PCK1, DNM1, CMYA5, RNF168, UBQLN2, FBXL2, RHOG, BACH1, GRK4, BABAM2, ZBTB7A, RAB40C, TESK2, TAB2, COX6A1, AIRE, PCGF2, IRAK1, FBXO43, ANAPC5, KCNA5, TRIM10, UBE2W, TTBK1, NUDT2, ABTB2, CSNK2B, MFGE8, UBXN10, NUDT5, UBR3, SENP8, TNFRSF8, COL17A1, NFKBIA, IFNA14, PLG, RNF145, TP53RK, FGFR4, KDM7A, COL5A2, RNF17, PIK3C2B, SENP1, MPEG1, PTPRZ1, KBTBD7, KLHL24, NSD1, MLLT6, PATZ1, RNF7, PTPRS, MAP1LC3B, CLCA2, ZBTB49, PTPN12, F8, MOS, CHKB, SF3A1, WEE2, GSTM4, ZBTB40, UBE2D3, MEX3B, PAM, GPS1, FBXO11, CDK11A, UBE2K, PDGFRB, UBXN11, MYOZ2, PRLR, PCNA, IFNA8, F2R, ASB12, TIPARP, RAC2, KLHL27, EIF3A, RC3H2, S100A7, CKS1B, MINK1, ITGA6, KCNC3, RAD51C, UBQLN3, MTMR12, ATG3, PPP1R16B, SLK, RB1, USP36, PPP4R1, ST3GAL6, ATG10, LTN1, CTDP1, PRKCD, CDK8, TPT1, ABCB10, COPS6, SRPK3, FBXO45, DLG5, KCTD12, MAP3K9, IRAK4, UBE2F, UCHL5, DYRK1B, CDC20, NDP, CXCL8, WHR1, DUSP1, BIRC7, PTCH1, UBAP2L, SRC, PSTPIP2, CSF2, PSMB9, DGKD, USP24, PKM, HKDC1, MCC, FBXO22, KLHL32, MMP3, LCK, PLK5, ASB6, BCAS1, SULT2A1, EMP1, C17orf75, UTP20, MELK, CSNK1A1, HSP90B1, MIB2, PHACTR2, ZBTB45, CEACAM7, ERBB4, DAP3, TPD52, PCK2, CDH2, SOCS6, RNF166, PLK4, TIMP2, MET, FBXL7, BRSK1, GUCY2C, STK32C, GSK3A, PTPN5, CCN2, RPL15, EPHA7, HERC2, PPP2R1A, PPP2R5A, PTPRG, CDK15, ORC5, PHRF1, HDAC6, USP40, KCTD18, TOLLIP, MAP2K3, GUCY1A2, CAMKV, ABCB7, CDC42EP3, SENP6, TNFSF4, CDK4, GMCL1, WNT7A, CCNF, FBXL17, KRT7, CDK2, NR2C1, SSTR4, PPP2R1B, ASCC2, INPP5J, ZNRF3, ROCK1, RFK, RPS6KA2, DUSP10, JADE2, CD34, AKR1B1, SENP2, CERK, AUP1, NUPR1, PHF20, CDKN3, ZFPL1, SDS, RAPSN, ESR1, ASB7, ARPC5, BRCA1, TAOK2, NR0B2, RNF150, FADS2, ZBTB21, PTPRO, PRP4K, RNF25, ZBTB35, FBXO8, TNFRSF4, RNF111, PRKCE, PTPN7, MAST1, WASF3, ARIH1, ZNF225, PGK1, DCLK1, HK2, CSNK1E, TRIM65, SPP1, NPR2, BCL3, CDC25B, JUP, KCNG2, ZBTB16, STX18, RNF24, TRDMT1, CDK17, CPNE1, EPHB1, KCTD6, MAPK15, CTSS, UBE2D2, LRRC32, DUSP5, IL13, EPHA5, MARK3, CTSB, EPHA3, TENM1, TRIM27, XPA, MAP2K7, MAPK10, ISY1, AXL, FABP3, CDC7, RNASEL, KDM5C, PJA2, GRK7, RHOBTB1, PPP1R8, TRIM31, PRKCH, FBH1, MAP4K3, DAPK2, USP30, FGF14, EPHA8, NDC80, IFNA13, RASSF8, CAMK2B, INPP5E, FBXW8, CAMKK2, FZD5, HIPK4, CARD14, ANAPC2, UBE2C, RNF149, CAMK1, RNF20, PEX2, SGK1, RNF123, NBL1, ASB13, DAPK1, PPP2R5D, SPSB1, KCNG3, CXCL6, RAB40A, KLHL22, NEK11, PPP2R2A, WNT8B, RNF170, CSNK1G3, ZNRF4, SAE1, UBXN1, KCTD14, BRCA2, SANBR, USP18, ZAP70, CDK20, ASB15, PDK2, MAPK4, ZBTB48, SLC4A1, ACVR1, FBXO21, EIF2AK2, COPS7A, BAP1, PDCD6, RNF144A, ACTR1A, PTK2B, SRMS, DUSP11, TIE1, PTPMT1, NLK, NEK7, GLO1, GPX2, BLK, MYLIP, DUSP8, SLX4, RAD17, UBE2E3, FBXL15, CDC27, BMP6, ZNF217, APOD, LTA, BTBD1, FBXW2, TPM2, SBF2, MTOR, CYTL1, KLHL7, PTPN9, RNF13, UBA1, SYVN1, WNT10B, PPP4R2, PGK2, BARD1, TNFRSF1A, INPP5K, PMS1, BCR, PEAK1, CUL2, PTP4A1, STK3, FGGY, RNF130, EIF2AK3, DUSP14, PML, ZBTB9, KLHL29, CLNS1A, NEK4, AURKC, VIPR1, TGFBR2, PPP1R9A, KCNC2, TTC1, UBAC1, UBR2, TBC1D1, FASN, PHF21A, EEF1A1, S100A2, BMP10, NR2E3, CMPK1, MCM10, CADPS2, KLHL8, USP17L4, TPK1, UBE2D4, CKM, VPS8, RHOH, COX6A2, ZBTB39, VRK1, ANKFY1, ASB2, CBLL1, ASB16, S100A10, EPCAM, PPM1M, MVK, FGR, SENP3, MYLK, TFAP2A, FZD7, SP110, ASB1, NAGK, COPS7B, CEACAM4, UBE3A, PEBP4, KCND2, MCM6, ZBTB44, TRIM7, KLHL12, SYK, IRF9, ALPK2, TTN, ZNRF1, PIM2, FBXO33, INSL5, SPOCK1, UBE2D1, DGKE, DET1, PSKH1, RIPK2, PIP5K1C, GJA1, TRIM28, BMPR2, ARPC3, MARK1, ENC1, KBTBD2, KCNA6, OCRL, KCNB2, TRIM63, RLIM, TK2, GALK1, COL15A1, GH1, UHMK1, IKBKB, ARG2, STRAP, NR2E1, ACVR1B, ACVR1C, IVNS1ABP, FBXL20, KAT6B, CHUK, ZBTB1, PIK3CA, CDC14A, DGKI, UIMC1, RNF113B, INPP5D, RBBP6, PPP2R5E, STK24, UBE2H, NAE1, NRBP2, SERPINB2, AHR, SRPK2, BTBD7, ANAPC10, NR2F1, ZFAND2B, PFKFB2, CDC25A, FGF17, CDKN2B, USP21, WSB2, IL6R, DPH1, ERCC8, RCHY1, PHKA1, PPP2R3B, RNF10, BMP5, MAP3K5, F3, INPP5B, PPP3R1, SERPINB5, MAP3K3, FGF20, IFI35, RPS6KB1, USP4, NSD3, FXYD3, KMT2A, KLK6, PHF12, USP43, KRT19, OBSCN, PTPN4, CASP3, KDM4C, EIF3B, EXO1, MDM2, MX1, BMP3, SSH2, IFI6, PIP4K2A, UCKL1, TRIB3, CAT, CYP1A2, HERC5, TRIO, SCYL1, RFPL3, TRIM47, INSL6, KLHL2, PTEN, TTK, FANCL, TNF, USP26, CTSH, BAG6, PTK2, STAM, BAZ1B, BTBD3, YWHAE, FBXO28, PPEF2, MLH3, TRIM37, KCNC1, PDK3, AKT3, PNRC1, ZBTB25, PPP2R3A, GADD45A, HIC2, UCK2, IFNGR2, SIRPA, EPS15, RNF135, ABL1, MAPK13, PPM1K, XIAP, MAPK7, MAP3K19, MAPK1, FBXL14, NEK9, DUSP28, HECW2, XYLB, MID2, S1PR2, UFC1, TMEM255A, ASPSCR1, ZBTB33, PIP5K1B, URM1, ITGB3, FGF18, NR5A2, UBE4B, FGF21, DTX3L, PLAUR, PCGF1, ODF2, WNT1, SENP5, ERN1, G3BP1, THBS1, PSTK, APC, PARP14, RING1, RAB9A, IL6, KCNS3, MAP3K6, AAK1, PFKL, RNF220, VIM, HDAC3, ERCC6, IRAK3, UBE2E2, PPP3CA, PIK3C3, KRT17, FBXW5, GJA5, WEE1, FCRL2, SP100, KLHL13, HLTF, FGF2, MARK2, NEK5, COL4A1, RDX, KDM4B, HECTD3, RPS4Y1, CDK10, NR1D1, SIAH2, PTPRT, NME2, ROS1, ATG12, LONRF1, BRSK2, SPSB3, JADE1, PIKFYVE, DGKZ, PTPRM, PHF19, LNX2, TFRC, STK10, TNFRSF10B, HASPIN, CDK18, FASLG, ACVR2B, ACTB, GUCY2D, CD27, BCL2, ITGAV, UBE2T, EREG, PRKDC, ANKRD13B, RCBTB2, IL9, PI3, ZBTB20, PPME1, FBXO2, CNP, PLK2, NR1H4, PPP3R2, CDK9, LYN, CAMK2A, ASTN2, TNC, INPP5F, PNCK, PI4KA, FBXO34, FBXW11, PRSS50, TAF9, MAPK12, SMG1, UBE4A, ULK3, PJA1, RNF181, GRSF1, RRAS2, UBE2S, ORC1, FGFR3, OFD1, ABCG1, NR0B1, KCNF1, MID1, PARP9, TNFRSF9, RIPOR2, TFAP2C, PHKB, CUL3, DUSP23, CDH18, KCNB1, ARHGDIA, KLHL10, MMP1, MAP4K5, PTPN14, NRBP1, KCNA4, APOA1, NCOA2, XPC, MORC1, G2E3, DGKB, ZBTB37, FKBP5, GSTT2, CCNA2, PPP1R12B, IGFBP7, TOP2B, ERCC4, UBE2L6, CAMK2G, PHKG1, DGKA, SUMO2, MYCBP2, PTPRC, DCLK3, STK40, INPPL1, ASB8, PIK3CG, RNF41, NEDD4, TCF4, RPL34, CLU, STK32B, JAG1, RPS6KC1, ATM, RNF114, BUB1, EIF3F, NUDT1, FER, UBE2J2, GRK5, GJB1, PFKFB1, USP45, THRA, CDC16, YES1, LEP, TM4SF1, NIM1K, TBCK, FBXL5, CLDN11, CDC42BPB, CDK1, MAP3K7, CDKL3, WWOX, STK16, PRKCI, TOP2A, SFRP4, TGFB3, PGR, FBXO16, NEK1, ZFP36L1, CGRRF1, CDC34, IRAK2, HIC1, WNT2B, KLHL25, KSR2, PKN1, TYK2, PPP6C, RARB, HMMR, STRADA, KCTD10, TLK1, PRKD3, S100A11, NTRK3, CDH15, DAD1, TIMP1, UBQLN1, ZFP36L2, IL4, PIK3CD, AMPH, TNFRSF10A, FBXO9, ITK, RNF5, ALPL, PAK2, IRS2, ATRX, KCNA1, TRIM24, PPP1R15A, TRIM6-TRIM34, ABCB1, CSNK1G2, MEMO1, USP47, RNF214, DUSP18, ZNF638, NEURL1, CTDSPL, VEGFB, USP19, SGK3, EIF3H, APBB3, PCNT, TRIM68, ERBB2, RBX1, AREL1, SMURF2, UBC, NEDD4L, BCAS2, CNOT4, GRK2, MAGI2, PPID, UBE2A, GLUL, PTPRQ, CUL1, MDM4, FGF13, INSR, RAD50, BTBD6, PSMD9, FBXL16, KCNA2, PPP2R5B, ZBTB10, UBE2L3, RAD54L, MAMLD1, PTK6, PECAM1, WNK3, DTX2, FXYD2, SUMO3, IGFBP1, PTPRD, KCNN2, TTC4, FREM3, FBXL12, LZTR1, CD44, UBQLN4, CD177, STX5, TXLNG, CUL5, NTRK2, EPM2A, CRABP2, FBXO30, ABTB3, PPFIA1, TRIM39, PRKCQ, TSSK1B, PRKG2, TRAM1, KIT, USP46, MPP4, CYP1B1, TSSK3, FBXO17, CDC37, NUDT4B, CRKL, PTPN23, HUWE1, TYMS, RNF213, CDK19, STK17A, MYLK3, PDCD4, S100A4, USP14, ANAPC1, HECTD1, CTNNB1, CDK13, TPD52L1, ARL17A, MAP4K4, KCNS2, HK3, TRIM22, RPS6KA5, TRIB2, H1-0, CDK7, BTC, ST6GALNAC2, KLHL36, PDIK1L, CTTN, CKB, TRAF6, WNK4, PPM1D, PLK1, CUEDC1, TRIM64C, MKNK2, RNF216, S100A8, CDKN1B, UBE2G2, ASB17, AK7, PPP1R1A, S100A9, EGF, PHKA2, HSP90AB1, PPP2R2D, RARA, PDCD5, ERCC5, POLE3, TPD52L3, SCGB2A1, EPHA2, LONRF3, SERPINB9, PLK3, DUSP4, DUSP2, GRK3, PTPRJ, RAI1, FBXO39, KRT10, CAND1, NR5A1, MEN1, CSE1L, IGFBP4, IRS1, BAG1, PTPRF, KBTBD8, UBXN2B, DNMT3B, POMK, SHPK, DYRK1A, PCGF3, SULT1A2, MAP2K6, USP34, FGF19, CAMKK1, PIK3R4, FGF16, DPF2, PLPP2, WNT5A, SLITRK2, RCBTB1, RET, PSEN2, DUSP19, ETNK2, MAPK9, ASH1L, VPS13D, COL19A1, MLLT10, TRIM32, CSN1S1, ATXN3L, KLHL4, EIF1AY, CUL4A, PAK6, UBA2, HERC4, NUDT6, CTSZ, EFNA2, LRSAM1, SIRT5, MAGI1, ITCH, SPSB4, FBXO4, MAPK6, TTC3, STK26, DYRK4, MYLK4, KCTD16, HIPK3, NCOA3, FBXO10, TRIM9, ASB11, USP48, UCN, KLHL1, PSIP1, PPP1R12A, ITPKA, GSTM3, KCTD7, CCND2, BCL9, RIOK1, BRPF3, CSNK1G1, USP5, IGFBP3, ORC2, DNAJC7, CDC42BPA, BMPR1A, PHF2, RNF121, UBASH3A, FBXO6, STRADB, FBXO44, USP42, WASF2, CAMK1D, PPP1R7, AIF1, IFT80, KLHL31, BRAF, USP32, ITPKB, SCYL2, STK31, MAPKAPK2, GSTP1, MATK, NRG1, RFPL2, ERBB3, MYO3B, PTPRH, POLD4, UBASH3B, ULK2, TATDN1, UNKL, USP44, PARP1, KLK3, CAMK4, SGCG, PRPS2, ETNK1, USP29, KRT75, MNAT1, SLC7A11, ZMYND8, TRIM33, PHF14, VWA5A, PRKACG, NANS, RAD52, CSNK1D, TGFB2, HGF, CDC6, SYNJ1, RNF19A, CYP17A1, ITPK1, FBXW10, PCDH8, FBXO41, PRDX2, BMX, PIM3, KCNG1, PIP4K2C, PFKP, KCTD9, STAM2, LRRK1, MUSK, MAPKAPK5, NRAS, USP12, PIP, MRAS, KCNC4, OXSR1, PIK3C2G, CKAP4, FBXO36, RAD23B, SYNC, ADCK5, SOCS1, SYT1, RPS6KA6, FLT1, ANAPC11, PHF3, POLB, PLAU
Column: MSB-15-e8323-s002.xlsx-10_Pooled_shRNA_experiments-Unnamed_4
Caption: the pairwise interactions that pass all four steps described above, is scale‐free (Fig 1C, **Dataset Table EV2 and EV3**)  Dataset Tables EV2–EV26 and EV28–EV35  Click here for additional data file

Genes (7): IGF1R, BRAF, PIK3CA, PIK3CG, CDK4, CDK6, PIK3CB
Column: MSB-15-e8323-s002.xlsx-20_PDX_drug_combination-Dataset_Table_EV20_Predicted_DD_and_DU_rescuer_of_MEK_genes
Caption: the pairwise interactions that pass all four steps described above, is scale‐free (Fig 1C, **Dataset Table EV2 and EV3**)  Dataset Tables EV2–EV26 and EV28–EV35  Click here for additional data file

Genes (15): EGFR, PIK3CB, MAP2K5, ATM, MDM2, FGFR1, METAP2, WNT1, PRKDC, IRAK1, PDK1, CDK1, IKBKB, BAX, PAK1
Column: MSB-15-e8323-s002.xlsx-26_NSCLC_result_summary-Unnamed_2
Caption: the pairwise interactions that pass all four steps described above, is scale‐free (Fig 1C, **Dataset Table EV2 and EV3**)  Dataset Tables EV2–EV26 and EV28–EV35  Click here for additional data file

Genes (249): FERRY3, PCDHGB7, PTGS2, HDAC2, GNG12, ITGA1, PIK3CA, DSC3, EFCAB14, PRKAA1, SOBP, PCDHGA3, SERPINB5, WASF2, DSG3, CAVIN1, MAN1A1, NUDT11, BRD3, CDK4, OSMR, TMEM243, MAP2K5, FYN, STEAP4, PPP1R15B, APCDD1L, SRC, CCBE1, PLK3, CD302, DZIP1L, DLK2, CDK6, CDK17, DZIP1, P3H2, ELK3, DNMT1, SEL1L3, DDB2, AHR, CDK15, LAMA2, SH3PXD2B, ZPBP, FGFR1, SNX21, PI4KA, KDR, ERRFI1, CIB1, BRAF, ZEB1, CCNE1, ARHGAP29, ARHGAP23, PI4KB, PLK1, MITF, SLCO3A1, CCNT1, FGD4, REM1, MYRIP, EPHA2, EGFR, HPSE, PLAT, PARP1, FAM171A1, CRYAB, MPL, IFNGR1, PDCD5, BDNF, DCN, OAF, GNG11, PDGFRA, DSE, ECM2, ROCK1, AKT1, EPM2A, SLC6A15, PTGFR, LPAR1, ETS2, MAST1, PCDHB3, CLDN1, CALD1, CHEK2, FGFBP1, RLF, BRD4, PTPRE, AGPAT4, PPM1D, HECW1, AKAP12, SPNS1, XIAP, PLSCR4, PARP2, CLYBL, EFNA5, HRH1, ANXA1, DKK3, PXDC1, IL1RAP, MAP2K2, CCDC80, DENND2B, TGFBR2, EXT1, DUSP1, ETV1, FOXM1, IFNE, TOP2A, AGTR1, PCDHGA11, KIT, SLC16A1, ABL1, GART, TNKS2, SH2B3, PKD1L1, ETS1, SH3RF3, BIRC5, CYP11A1, PKMYT1, HDAC7, ITGB8, MCAM, PROS1, PIK3CD, ANTXR2, VANGL2, BCL2L1, GORASP2, MYC, PM20D2, RBMS3, ACSL4, GLIPR1, B3GNT5, TGFBR3, AURKA, PIM1, MSN, GAS1, SORBS2, INPP1, MME, MFGE8, JAK2, OSTM1, TAP2, JAK3, VAMP3, SPATA7, TRIM22, KCNJ8, PTPN11, DCBLD2, TNNT3, HYKK, NAV3, CGNL1, ELF4, BTK, CARD6, RNASE7, KRT5, HPR, SNX33, BCL2, RNF215, ATIC, RPS6KA1, CMTM7, IRAK3, BCL2L2, STK39, PRDM5, TCF21, F3, KMT5A, INKA1, TEK, NR1H3, HDAC11, CFI, PTPN1, ADRA1A, ROCK2, CLIP1, CILK1, BNIP3L, LIX1L, NTF4, RIPK2, FLT1, AK3, TRUB1, PLA2R1, SGK1, ACSBG1, JAK1, HDAC4, LRRN4, CDK9, CSF1, NALCN, EMP1, IGF2BP3, MYBL2, GBP5, TMEM71, RARS1, FOXC1, IKBKE, FOXA1, AXL, SIRT1, PRSS12, KLRG2, PHACTR2, HSP90AA1, PPP1R15A, DDR1, CAMK1, RAF1, STIL, FLCN, YBX1, SIK1, LYVE1, CD59, LALBA, E2F1, OR4D6, PSMB5
Column: MSB-15-e8323-s002.xlsx-32_brca_sr_du_final-Dataset_Table_EV32_Brest_cancer_specific_DU-SR
Caption: the pairwise interactions that pass all four steps described above, is scale‐free (Fig 1C, **Dataset Table EV2 and EV3**)  Dataset Tables EV2–EV26 and EV28–EV35  Click here for additional data file

Genes (210): MST1R, F12, ESR1, RHBDF2, TRIM28, DOT1L, KLRG2, SDC1, FLT3, DNMT1, AKR1A1, CGRRF1, ADAMTSL3, ENAH, CEP85, VANGL1, CDK6, TRAIP, RNF213, SPNS1, LRRC49, HRAS, SORBS2, E2F1, TOP1, ZDHHC9, CDC14B, PTPRG, JMJD1C, GALNT11, RTKN, P4HA2, JAK2, SWI5, TRAF2, GNPDA1, NRG1, NUSAP1, LRSAM1, ERRFI1, DCK, IGSF10, CHST9, ANP32A, SKA3, TMEM184B, FOXA1, DYNLT1, AXIN1, PRRG2, TBL3, TOP1MT, NHSL3, WSB2, HMGA1, RBFOX2, LCK, TRIM3, EZH2, TSEN34, CRIM1, PIP4K2C, AKT1S1, EVI5, CSNK2A1, ADGRL2, AURKA, PRKD3, GIPC1, IL6ST, PLPP2, GALNT17, DST, FGFR1, TMEM270, SLC29A2, LIG3, EHMT2, CHEK1, BCL2L1, CCDC40, CASP2, PLK1, PDK2, PDRG1, PSMB1, CENPM, NCKAP1, PARVA, DIABLO, NSD2, SRD5A3, CTTN, DNTTIP1, DDR1, GAA, CRABP2, CTNNB1, MAML2, GPR68, SPR, TPM1, CCL11, GTF2IRD1, TBC1D16, SYAP1, FLT4, AKT1, CKAP4, SPATA7, GOLM1, PIMREG, PAICS, MAP2K2, PDE2A, TNKS, TNFSF11, PAK1, ECM2, SIRT1, CNPY3, KREMEN2, MANEAL, TOP2A, RPP21, LIG1, PLPP3, ITGAV, CREB3, LIMK1, BAIAP2L1, TEK, SHB, GSTO1, SIL1, HCFC2, SRC, HSP90AB1, CAMK1, RNFT2, ABHD11, E2F8, SORBS1, SPDEF, BCL3, PTPN6, CXXC5, ATOSA, TMEM177, TIGD3, TMEM54, CMBL, PAK4, EIF2S2, AK3, MRPL57, PARP1, ERBB2, CDR2L, BRAF, PDGFRB, PTPN1, KDM6A, EIF4E3, LMNB1, RET, EME1, TUFT1, ACSM3, DHFR, NFIB, CD276, PLAAT3, INHBA, IMMT, KIF11, TMEM183A, SNRPD3, PRCC, THAP4, ZWILCH, INCENP, LARP6, DTX2, ACVR1, PPARG, IGF1R, TYMS, CHD9, JAK3, MFRP, BIRC5, GNG12, ZNF282, MRPL37, CTSL, NIBAN2, UHRF1, BCL2L2, CBX4, SIK3, MET, COL1A1, POLK, COL11A1, PTS, VPS37C, CDK2AP1, MMP14, RDM1
Column: MSB-15-e8323-s002.xlsx-32_brca_sr_du_final-Unnamed_1
Caption: the pairwise interactions that pass all four steps described above, is scale‐free (Fig 1C, **Dataset Table EV2 and EV3**)  Dataset Tables EV2–EV26 and EV28–EV35  Click here for additional data file

Genes (236): MPND, PLPP2, OAF, PABPC1L2A, CMTM5, WDR18, DNASE1, SELP, TIMM13, CRIM1, DOP1B, DNAH1, APOB, SPINDOC, DIO1, RRS1, CNTNAP3, TRAPPC6A, HAUS6, MYDGF, TTC39A, GSDME, CDCA5, CXXC5, PIM1, HMGB2, WDR11, NACC1, BANF1, GSPT1, ELL3, HNRNPM, SAFB, NUSAP1, ATIC, CDK7, FOXA1, FSTL4, MYF5, SH3GL1, TCF3, YARS2, DPYD, GTF3C5, EMSY, RBBP8NL, DOCK1, DZIP1, STXBP2, MDFIC, CDK15, RBL2, HOOK1, CHAF1A, ACER2, PARP1, EPHA2, SLC16A1, SNRPN, SNRPD3, GATAD1, HDAC1, CACNB3, HDAC2, DDX23, ATP6V1G1, KIT, LHFPL6, CHERP, TIMM44, PRR15L, MAML2, ERGIC1, MME, CRTC2, LAMA4, CENPI, KCNJ11, MAP4, POLR3GL, BAG6, ZNF763, CCDC82, INSC, PRRT3, ADAT3, PAM, MIF, LRSAM1, EIF4ENIF1, C19orf25, CDKL1, DLK1, OGT, PTPRH, SRMS, PRKCSH, CDK4, SPATS2, CSNK1G2, EIF5A, FRAT2, TMEM254, MYO16, RNF150, SORBS2, ATP6V0B, AAGAB, ST3GAL1, GYG2, SOX15, BSN, THOP1, FEZ2, RPS6KB2, TLE3, FLRT2, SBK1, JAK2, MPDZ, GPR34, GCH1, ZNF558, CLDN19, NR1D2, C19orf53, ATL1, MACO1, DLC1, HS3ST1, SPDEF, RAB3D, DIRAS3, CDC14B, CTDSPL, VIP, MEIS2, MAOB, ROCK1, DUSP21, HOXC10, SACK1D, MET, PDRG1, TIMM29, ERBB2, TMBIM6, BBS7, PPP1R12B, DCLRE1A, UHRF1, ECM2, SWT1, AURKB, MTM1, PTCHD1, EFNB3, UEVLD, DLG3, IFNAR2, MLLT3, USP44, USP4, RDH16, KIF23, PIAS4, ATP2A3, CAMP, LARP6, CLEC4G, PRPF31, MRPL23, CDCA2, DOT1L, PLIN1, NICN1, S1PR3, MAP7D3, SAPCD2, CAPRIN1, LHX3, USP7, LAMB3, MEX3D, IGFBP6, ADAMTSL1, FLCN, STAP2, HPRT1, NFIB, CACFD1, RCAN1, IGFBPL1, VSTM4, PLA2G4F, EOLA2, HERC2, ALKAL1, PLIN3, DDX49, ZNF444, NOL4, KLF14, AKIP1, TMEM92, HARS2, METTL13, RET, ALKBH6, ESR1, DNAJC14, BRI3BP, PAAF1, EOLA1, STRBP, SNRPD1, FAHD1, ZNF764, PDXDC1, TJP3, NPTN, ZNF174, EMCN, FCGR3B, SEPHS2, TIMP3, CMYA5, AK3, LSM7, TEK, KRI1, PTPN11, LY6G5B, EPN3, KEAP1, TRPS1
Column: MSB-15-e8323-s002.xlsx-33_brca_sr_dd_final-Dataset_Table_EV33_Brest_cancer_specific_DD-SR
Caption: the pairwise interactions that pass all four steps described above, is scale‐free (Fig 1C, **Dataset Table EV2 and EV3**)  Dataset Tables EV2–EV26 and EV28–EV35  Click here for additional data file

Genes (245): CXXC5, UEVLD, KIAA2013, CSF3R, CCDC78, RHOT2, PRR15L, BRI3BP, FEZ2, ROCK1, DNAJC14, PLIN1, CDK7, SNRPD1, CDK15, CLTC, SACK1D, NPTN, HID1, MYF5, BUB1B, PLA2G4F, HMGB3, SH3TC2, SPATS2, IGFBPL1, PRRT3, GCH1, CENPM, EOLA1, RCHY1, CYP20A1, DPYD, ZNF444, FHOD3, EMCN, HAGHL, AGTRAP, MEN1, TIMM13, MRPL36, RPRD1A, CRBN, RCC1, BNIP3L, DOT1L, POLR3GL, DNAH1, USP4, GSDME, DENND2D, RBBP8NL, LYPLA2, RBL2, LAMA4, NUSAP1, ANXA9, HDAC2, MIF, NFIB, ITCH, BEST1, PARK7, JUP, FOXA1, IFNAR2, ISG15, RCC2, JAK2, MME, GGCT, IGFBP6, ELL3, VPS37D, ESR1, GALE, EGFLAM, MPHOSPH8, PDRG1, CCDC80, MRPS35, HAS3, TMEM254, AURKB, HDAC1, CCDC82, AHNAK2, SBK1, ZNF213, S1PR3, METRN, GATAD1, PABPC1L2A, THAP4, KIT, GATA3, NOC2L, EIF4G1, ECM2, BANF1, KCTD9, SLC52A2, TMEM54, CHTF18, USP7, PDXDC1, LARP6, CNTNAP3, CAMP, CDC14B, MAL2, RHBDL1, DDX49, THEM6, MET, ALKAL1, ATP1B2, AKIP1, ZNF354B, MTMR9, RET, DOCK1, GALNT17, VSTM4, EOLA2, AURKA, CDCA8, KREMEN2, SLX1B, AAGAB, VIP, CACNB3, ATP6V0B, DOP1B, DNAH9, CDCA2, NHERF1, GYG2, RAB37, WDR11, CDKL1, PAM, GTF3C5, MRTO4, HOXC10, ATP6V1G1, DDX27, CACNA1F, STRBP, ZBTB8A, NICN1, YARS1, HAUS6, ZNF764, DLC1, TROAP, MAML2, EFNB3, MFAP4, FCGR3B, LHFPL6, SHISA2, SORBS2, FSTL4, ARHGEF10, DZIP1, TOM1L2, ATAD3A, MCPH1, PRKCZ, MAP7D3, PIM1, SEPHS2, BBS7, NOL4, ATIC, OAF, SLC16A1, CLDN19, TTC39A, BSN, RAB5IF, SRM, CDCA5, SRC, LRSAM1, AK3, ATP6V0D1, SMCR8, CRIM1, GSPT1, DIRAS3, LLGL1, SMARCD2, ATL1, DRG2, ZNF174, HOOK1, ST3GAL1, NR1D2, APOB, SLC23A2, RCAN1, GPR34, TRPS1, EIF3I, DDX23, RAB3D, DNASE1, RNF150, ATP13A2, CDK4, RAD51, EPN3, SYNGR2, MAOB, FLRT2, MAP4, TLE3, SELENOP, TWIST1, PSMD12, ERGIC1, MYO16, C18orf21, MDFIC, PIP5K1A, PTCHD1, ERBB4, TNRC6C, KIF23, EBNA1BP2, PTPRH, MACO1, ABHD11, TMBIM6, RRS1, RPS6KB2, SRMS, SPINDOC, E2F2, RDH16, DLG3, SAPCD2, FRAT2
Column: MSB-15-e8323-s002.xlsx-33_brca_sr_dd_final-Unnamed_1
Caption: the pairwise interactions that pass all four steps described above, is scale‐free (Fig 1C, **Dataset Table EV2 and EV3**)  Dataset Tables EV2–EV26 and EV28–EV35  Click here for additional data file

Paper: PMC6413886 (part 2 of 2)
